Paper: PMC7334201
Gene lists read by software from the paper's tables and supplementary files (Rummagene). Names were converted to human gene symbols, whatever the organism studied; row order is not kept.

Column: 41467_2020_Article_17159.nxml--Gene_name
Caption: We applied SDCP-MS to the three validated fSNPs rs7895676, rs298**1**  Peptide spectrum counts showing proteins identified by SDCP-MS bind to three fSNPs on the FGFR2 locusPARP-2EFTUD2MYH9TEAD3EXOSC1HIST1H2ABRANBP2TEAD1NFIBSNRNP40SERPINC1TCERG1EMG1YBX3MED24C1QBPTFAMLAD1C2orf49
Genes (19): C1QBP, EFTUD2, EMG1, EXOSC1, H2AC4, LAD1, MED24, MYH9, NFIB, PARP2, RANBP2, SERPINC1, SNRNP40, TCERG1, TEAD1, TEAD3, TFAM, TSLIG2, YBX3
